Paper: PMC6370237
Source: Rummagene, which extracts columns of genes from supplementary tables. Genes are given as human symbols even where the study used another organism, and not in the table's order.

Column: pgen.1007759.s005.xlsx-data-figure-Gene_symbol
Caption: 10 InDels identified, 3 of which were intergenic and 7 of which were intronic (**S4 Table**)  SNP and INDEL variants found in the whole-genome sequencing data that are consistent with a monogenic recessive disease.Variants are considered consistent if they are: 1) homozygous for the same allele in all the affected piglets (allowing one heterozygote); 2) heterozygous in parents of affected piglets (i.e. putative carriers, allowing one homozygous for the reference allele); 3) homozygous for the alternative allele (i.e. the one not observed in the affected offspring) in the control (unaffected) animals.(XLSX)  Click here for additional data file
Genes (14): DNAJC10, NEMP2, GULP1, MYO1B, STAT1, TFPI, PDE1A, ITPRID2, ZSWIM2, STAT4, NCKAP1, ITGAV, HIBCH, MSTN
